Source: Rummagene, which extracts columns of genes from supplementary tables. Genes are given as human symbols even where the study used another organism, and not in the table's order.

Genes (1872): A4GALT, AAK1, ABCB7, ABCC1, ABCC4, ABCC9, ABHD4, ABL1, ABLIM2, ABR, ACACA, ACACB, ACADL, ACKR3, ACO1, ACOT9, ACP7, ACSBG1, ACSS1, ACSS3, ACTB, ACTL8, ACTN4, ACTR3B, ACTRT2, ADAM17, ADAM33, ADAM7, ADAMTS17, ADAMTS2, ADARB1, ADARB2, ADCK1, ADCY1, ADCY5, ADCY7, ADCY9, ADGRA1, ADGRB1, ADGRB3, ADGRD1, ADGRE1, ADGRE2, ADGRG6, ADGRL3, ADRA1D, ADRA2C, AFAP1, AFAP1L2, AFF1, AFF3, AGR3, AGTPBP1, AGTR2, AHNAK2, AICDA, AJAP1, AKAP10, AKAP8, ALCAM, ALDH1A3, ALG10, ALKBH8, ALLC, ALPL, ALX4, AMACR, AMBP, AMOT, AMZ1, AMZ2, ANAPC1, ANAPC4, ANK1, ANKFY1, ANKH, ANKRD11, ANKRD30A, ANKRD55, ANKRD9, ANO4, ANXA2R, AOC1, AP1S3, AP2S1, AP3M2, AP5Z1, APOA5, APOBEC1, APP, AR, ARAP2, ARC, ARF4, ARHGAP21, ARHGAP23, ARHGAP39, ARHGAP44, ARHGAP45, ARHGAP5, ARHGEF1, ARHGEF10, ARHGEF10L, ARHGEF16, ARHGEF37, ARHGEF6, ARHGEF7, ARID1B, ARL5B, ARPC2, ARRDC2, ARSB, ARSF, ARSG, ARSJ, ASAP2, ASB18, ASB9, ASL, ASPSCR1, ATAD3C, ATG16L2, ATG4D, ATP11A, ATP11C, ATP1A3, ATP1B2, ATP23, ATP2A2, ATP2A3, ATP4A, ATP6AP2, ATP6V1C1, ATP6V1C2, ATP6V1H, ATP8B1, ATP9A, ATXN1, ATXN7L3B, AUTS2, AVPR1B, AXIN2, B3GALT2, B3GALT5, B3GLCT, B4GALNT3, B4GALT6, BAHCC1, BAIAP2L1, BANF2, BANP, BARHL1, BARHL2, BCAT1, BCL11B, BCL2L14, BCL7B, BCOR, BDH1, BEAN1, BEND4, BEND5, BEST2, BICD2, BIN1, BLM, BMERB1, BMP4, BMP5, BMP7, BMPR2, BMS1, BNIP1, BNIP3, BOD1L2, BOLA3, BPIFB1, BRD4, BRINP3, BRIP1, BRSK1, BRSK2, BTBD16, BTG4, BUD13, C10orf53, C10orf90, C16orf78, C16orf89, C19orf33, C1GALT1C1, C1orf198, C1orf21, C20orf203, C2CD4C, C3, C5AR1, C6orf118, C6orf132, C7orf57, CA8, CABLES1, CACNA1A, CACNA1C, CACNA1E, CACNA1G, CACNA1H, CACNA1I, CACNA2D1, CACNA2D2, CACNA2D3, CACNA2D4, CACNB4, CACNG8, CACTIN, CADM1, CALM1, CALML3, CALML5, CALN1, CAMK1D, CAMTA1, CAPN12, CAPN2, CAPN5, CAPN9, CARD11, CASKIN1, CASP8, CASQ2, CASZ1, CATSPER1, CBFA2T3, CBLB, CBLN1, CBLN4, CBR3, CBX4, CCAR1, CCDC138, CCDC160, CCDC170, CCDC179, CCDC197, CCDC200, CCDC3, CCDC51, CCDC54, CCDC57, CCDC69, CCDC74A, CCDC85C, CCDC88C, CCHCR1, CCN3, CCND1, CCNJL, CCNO, CCR6, CCT6B, CCZ1B, CD200R1L, CD300LB, CD40, CD5L, CDC42EP1, CDC42EP4, CDC7, CDH10, CDH11, CDH12, CDH18, CDH23, CDH4, CDH6, CDH8, CDHR2, CDKN2B, CDX2, CDYL, CECR2, CELA3B, CELF2, CELF4, CELSR1, CENPF, CEP112, CEP19, CEP44, CEP63, CEP68, CERS4, CFAP161, CFAP36, CFAP46, CFAP61, CFAP77, CFAP99, CHD5, CHLSN, CHMP4B, CHMP6, CHRNA4, CHRNA6, CHRNA7, CHST1, CHSY1, CHTF8, CIAO3, CIDEA, CIDEC, CIMIP1, CITED1, CITED2, CLCN4, CLDN14, CLEC14A, CLEC7A, CLIC4, CLN3, CLN8, CLRN3, CLTC, CLYBL, CMIP, CMKLR1, CNGA3, CNIH1, CNOT6, CNTLN, CNTN4, CNTN6, CNTNAP2, CNTNAP3B, COL18A1, COL20A1, COL21A1, COL23A1, COL27A1, COL4A1, COL4A2, COL5A1, COL6A1, COP1, COPRS, COPS8, COQ7, CORO1C, COX5A, CPA6, CPLX2, CPN2, CPNE4, CPNE5, CPXM1, CPZ, CRACD, CRACR2A, CRB2, CRISP1, CRISPLD1, CRISPLD2, CRMP1, CROCC, CRTC2, CRX, CRYBG1, CRYGN, CRYZL1, CSF3R, CSGALNACT1, CSMD1, CSMD2, CSMD3, CSPG4, CST7, CTAG2, CTDSP2, CTDSPL2, CTH, CTNNA2, CTNNB1, CTPS1, CTRB1, CTRB2, CTSV, CTSW, CTTNBP2NL, CUL4A, CUX2, CXADR, CYB5B, CYP26B1, CYP4F8, CYSLTR1, CYTH3, CYTH4, DAB1, DAB2, DAB2IP, DAOA, DAPK3, DAPL1, DBNDD2, DBR1, DCTD, DDI1, DDIT4, DDX31, DENND3, DEPDC1B, DES, DEUP1, DGKH, DHRS3, DIAPH2, DICER1, DIO3, DIP2C, DIPK1B, DIPK2A, DISP3, DLGAP4, DLK1, DLX2, DMRT3, DMRTA1, DMRTB1, DNAH12, DNAH3, DNAH9, DNAJB6, DNAJC14, DNMT1, DOC2A, DOCK5, DOK5, DOK7, DPEP1, DPF3, DPP10, DPP6, DPRX, DRC3, DRD5, DROSHA, DSE, DSG3, DSPP, DTNB, DUOXA2, DUSP21, DUSP22, DYNC1I1, DYNC2I1, DYSF, E2F5, EBF2, EBF3, ECHDC3, ECI2, EDN2, EED, EFCAB11, EFCAB6, EFCC1, EFHB, EFHD2, EFNA2, EFNA3, EFNA5, EFR3A, EGFL7, EGLN2, EGR2, EGR4, EIF2S2, EIF3M, ELAC2, ELAPOR2, ELAVL1, ELL, ELN, ELOVL6, ELP4, ELP6, EMILIN2, EML3, EMP2, EN1, ENGASE, ENOX2, ENPP2, ENPP5, EOMES, EP400, EPAS1, EPB41L3, EPB41L5, EPG5, EPHA3, EPHA4, EPHA7, EPHB4, EPHX3, EPPK1, EPS8L1, EPS8L3, EPSTI1, ERCC4, ERICH1, ERICH3, ETS2, EVC, EVL, EXOC2, EXOC5, EXOC6B, EXPH5, EYA1, EYS, EZH2, F11R, F13A1, F2RL1, F7, FA2H, FABP12, FABP6, FAM107B, FAM13C, FAM153A, FAM167A, FAM178B, FAM181B, FAM184B, FAM20C, FAM220A, FAM234A, FAM32A, FAM53A, FAM53B, FANK1, FAR2, FAT1, FBF1, FBP1, FBXL2, FBXO31, FBXO33, FBXO45, FBXW10, FCGR1A, FCN2, FCSK, FER1L5, FGF12, FGF21, FGF8, FGF9, FGFR2, FGFR3, FIGN, FKBP6, FLRT2, FMN1, FMNL2, FNBP1, FNDC1, FNTB, FOXA1, FOXC1, FOXE1, FOXK1, FOXK2, FOXL1, FOXN2, FOXP1, FOXP4, FOXQ1, FPR3, FRG1, FRMD4A, FRMD8, FRZB, FSCN2, FSD2, FSIP1, FSTL5, FUCA1, FURIN, FUT8, FXR1, FXYD1, FZD8, GAB2, GABRA5, GADD45A, GADD45B, GADL1, GALNT13, GALNT15, GALNT17, GALNT7, GALNT8, GALNT9, GALR1, GARIN2, GARIN6, GARRE1, GAS7, GATA3, GATAD2A, GATB, GBA3, GBE1, GCFC2, GDAP1L1, GDF7, GDPD3, GDPD5, GEMIN2, GET4, GFOD1, GFPT2, GFRA2, GHRHR, GINS2, GIPC3, GIT2, GJA1, GJA10, GJB6, GJC1, GK, GK5, GLDC, GLI2, GLIS1, GLRX3, GLS, GLT6D1, GMPR, GNA11, GNA15, GNAI2, GNAL, GNAS, GNG2, GNG7, GOLGA7B, GOLM1, GPR132, GPR139, GPR148, GPR149, GPR153, GPR158, GPR31, GPR32, GPR63, GPRC5B, GPX4, GREB1, GRHPR, GRIA1, GRIK3, GRIK4, GRIN2A, GRIP2, GRIPAP1, GRM2, GRM4, GRXCR1, GSAP, GSE1, GSG1L, GTF2A1, GTF2H5, GTF2I, GTF2IRD1, GUCA1B, GYPC, GZMH, H1-10, H2BW2, H3C11, H4C16, HAND2, HAPLN1, HCN1, HCN4, HDAC4, HDGFL1, HECW2, HELZ2, HEMK2, HES1, HGFAC, HIC1, HIPK2, HIVEP3, HK2, HMX1, HNRNPA2B1, HNRNPUL1, HOPX, HOXA6, HOXD10, HPCAL1, HPSE2, HRAS, HRH1, HRH2, HS3ST5, HS6ST1, HSBP1L1, HSF2, HSPA8, HSPB8, HTRA1, ICAM1, ID1, ID2, ID4, IDH2, IDO2, IER5L, IFT43, IGFBP7, IGHMBP2, IGLL5, IGSF21, IHO1, IL10RA, IL12RB1, IL15RA, IL1B, IL1RAPL1, IL20RA, IL27RA, IL36A, IL4I1, ILRUN, IMMP2L, INAVA, INF2, INHBB, INPP4B, INPP5A, INSIG1, INTU, IPO11, IPO5, IRF2, IRF8, IRX1, IRX2, IRX3, IRX4, IRX5, ISL1, ITCH, ITGA1, ITGB1BP1, ITGB2, ITGB5, IVD, JADE1, JAG2, JAGN1, JAKMIP3, JHY, JMY, JPH3, KANK3, KANSL1, KARS1, KAT5, KATNAL1, KAZN, KCNA5, KCNAB1, KCNAB2, KCNC3, KCND1, KCNE4, KCNF1, KCNG1, KCNG2, KCNG4, KCNH3, KCNIP4, KCNJ12, KCNJ2, KCNJ8, KCNK10, KCNK2, KCNK9, KCNN1, KCNQ1, KCNT1, KCNT2, KCNV1, KDM4C, KDM8, KEAP1, KHDRBS2, KHDRBS3, KIAA0232, KIAA0825, KIAA0930, KIF11, KIF19, KIF1A, KIF21A, KIF26A, KIF26B, KIF4B, KIF6, KIRREL3, KISS1R, KIZ, KLF11, KLF15, KLF17, KLF2, KLF4, KLF6, KLF9, KLHDC1, KLHDC7B, KLHL15, KLHL27, KLHL29, KLHL38, KLHL42, KNCN, KNDC1, KPNA2, KPNA7, KRABD3, KRR1, KRTAP19-6, KRTAP5-5, LAIR2, LAMP5, LARGE1, LARP4B, LAT2, LATS2, LCN10, LCORL, LDB1, LDHD, LDLR, LFNG, LGALSL, LGMN, LGR6, LGSN, LHCGR, LHFPL6, LHFPL7, LHPP, LHX5, LIMS2, LINGO2, LITAF, LMF1, LMO3, LOC124900286, LOC389831, LOXHD1, LOXL2, LPCAT1, LPL, LRATD2, LRFN5, LRIG1, LRMDA, LRP1, LRP4, LRRC30, LRRC3C, LRRC4B, LRRC4C, LRRC7, LRRK1, LRRTM3, LRRTM4, LRTM1, LTBP4, LTC4S, LTO1, LUZP4, LY6K, LY86, LYG1, LYL1, LYN, LYPLAL1, LYZL1, MAB21L4, MACF1, MAF, MAFA, MAFB, MAGEA1, MAGEA4, MAGEB10, MAGEB18, MAGEB5, MAGEC2, MAGEL2, MAGI1, MAIP1, MAN1A2, MANF, MAP2, MAP2K1, MAP3K10, MAP3K7CL, MAPK1, MAPK1IP1L, MAPKAP1, MARCHF11, MARCHF3, MARCKS, MARCKSL1, MARK3, MARK4, MASP1, MAST1, MATK, MAX, MBNL2, MBOAT1, MBP, MC5R, MCF2L, MCFD2, MCRS1, MCUR1, MDGA2, MECOM, MED13, MEDAG, MEF2C, MEGF6, MEI1, MEOX1, MEOX2, METAP2, METRNL, METTL15, METTL16, METTL2B, MEX3B, MFN2, MGAT5B, MGMT, MICAL3, MINDY2, MIS18BP1, MIXL1, MKI67, MKLN1, MLEC, MLLT1, MLPH, MLXIPL, MLYCD, MMAA, MMP14, MN1, MOK, MOSMO, MPG, MPP2, MPP3, MPPED1, MRM1, MROH5, MRPL16, MRPL23, MRPL46, MRPS17, MRPS23, MRPS26, MRPS30, MSANTD1, MSRA, MSTO1, MSX1, MSX2, MT1M, MTCL1, MTERF1, MTHFD2, MTMR1, MTMR14, MTRR, MTSS2, MTUS1, MTUS2, MTX2, MUC12, MXD4, MXRA5, MYCN, MYH10, MYH13, MYH14, MYH3, MYH9, MYL10, MYLK, MYO18B, MYO1H, MYO3A, MYO5B, MYO9B, MYOM2, MYRIP, MYT1, MYT1L, NAGPA, NALF1, NCAM1, NCK2, NCKAP5, NCOR2, NDEL1, NDST1, NDUFA12, NECTIN1, NEK2, NEK6, NELL1, NETO1, NETO2, NEURL1, NFAM1, NFASC, NFATC1, NFATC3, NFE2L1, NFIX, NGFR, NHEJ1, NHSL3, NID1, NIPA1, NKAIN1, NKD1, NKD2, NKX2-3, NKX3-1, NKX6-2, NLGN1, NLRC5, NLRP5, NLRP8, NME5, NMT1, NOAZFP, NOD2, NOL4, NOL4L, NOL8, NOS2, NOVA1, NOX3, NPEPPS, NPHP4, NPR1, NPR2, NPY1R, NR0B1, NR2E1, NR2F2, NR5A1, NRARP, NRG1, NRG2, NRG3, NRXN3, NSD1, NSD3, NSG2, NTM, NTNG2, NUDT14, NUDT5, NUFIP2, NUMB, NUP153, NUP210, NUP85, NXN, NXPE2, OAZ2, OCA2, ODC1, OGDHL, OLFM2, OLIG3, ONECUT1, OOEP, OPLAH, OR10H5, OR10J1, OR11H4, OR1G1, OR1M1, OR2L5, OR2S2, OR4C16, OR52E2, OSBPL3, OSBPL5, OSBPL9, OSR2, OTC, OTOA, OTOGL, OTOP1, OTOS, OTUD7A, OTX1, OXNAD1, OXR1, PABPC3, PABPC4L, PABPN1, PACSIN3, PADI1, PAK4, PAPOLA, PAPPA2, PARD3B, PARP12, PARVB, PATE3, PAX2, PBX3, PCDH10, PCDH11X, PCDH15, PCDH17, PCDH18, PCDH7, PCDH9, PCDHA10, PCDHB16, PCLO, PCNT, PCSK2, PDCD1LG2, PDCD5, PDE10A, PDE1A, PDE1B, PDE1C, PDE3A, PDE6B, PDE8A, PDE9A, PDGFA, PDPN, PDX1, PDZD2, PDZRN4, PEAK3, PEBP4, PEF1, PELI2, PFKM, PGA3, PGGHG, PGR, PGS1, PHACTR3, PHF21B, PHF3, PHIP, PHKB, PI16, PICK1, PIEZO1, PIEZO2, PIF1, PIK3R1, PIN1, PIP, PIP4K2A, PISD, PITPNM3, PITRM1, PITX2, PKD1L2, PKD2L2, PKIA, PKN1, PKNOX2, PLA2G2E, PLA2G4A, PLAT, PLAUR, PLB1, PLCB1, PLCH1, PLD4, PLEKHB2, PLEKHD1, PLET1, PLG, PLPP6, PLPP7, PLSCR2, PLXNA4, PLXNC1, PLXND1, PNKD, PNOC, PNPT1, POLR2A, POLR3E, POM121L12, POPDC3, POR, POTEB, POTED, POTEH, POU3F2, POU3F3, POU3F4, PPARGC1A, PPIB, PPP1R12B, PPP1R2B, PPP1R2C, PPP1R9A, PPP5C, PPT1, PRDM12, PRDM16, PRDM6, PRDM9, PRELID2, PRELID3A, PREX1, PRG4, PRICKLE3, PRIM2, PRKAG2, PRKAG3, PRKAR2B, PRKCG, PRKCQ, PRKCZ, PRKN, PRKX, PRMT2, PRMT5, PROP1, PRPF18, PRPSAP2, PRR20D, PRR22, PRR30, PRR32, PRR35, PRSS22, PRSS37, PRSS48, PRSS55, PRUNE2, PSD3, PSD4, PSG3, PSMA1, PSMB2, PTBP3, PTCH1, PTCHD1, PTDSS1, PTGS2, PTH1R, PTH2R, PTK2, PTP4A3, PTPN1, PTPN20, PTPN6, PTPRD, PTPRQ, PTPRS, PTPRU, PTRH1, PTTG1IP, PTX3, PUM1, PUS10, PXDN, PYCR2, QDPR, QKI, QRFP, RAB10, RAB17, RAB20, RAB34, RAB38, RAB3C, RAB3GAP2, RAB40B, RAB4A, RABGGTB, RAD51, RAG2, RAP1GAP, RAPGEF2, RARRES1, RASA3, RASD2, RASSF1, RASSF2, RBBP6, RBFOX1, RBFOX2, RBFOX3, RBL2, RBM38, RBMX, RBX1, RCC1, RDH14, REG3G, RELN, REV1, REX1BD, RFPL3, RFX6, RFX7, RGL3, RGPD1, RGPD4, RGS12, RGS3, RGS6, RGS7, RGS7BP, RGS9, RHOF, RHOH, RHPN2, RIF1, RILPL2, RIMBP2, RIMS1, RIMS3, RIMS4, RIN2, RNASE1, RNASE4, RNF138, RNF212, RNF217, RNF223, RNF24, ROBO1, ROGDI, RPA4, RPGRIP1, RPH3A, RPH3AL, RPL32, RPRML, RPS20, RPS26, RPS4X, RPS6KA2, RSPH9, RTF1, RTL5, RTN4RL1, RUBCN, RUNX2, RXRA, RYR2, S100PBP, SACS, SALL3, SAR1B, SARDH, SASH1, SATB2, SBNO2, SCAF8, SCAI, SCARA5, SCARB1, SCFD2, SCGB1A1, SCIMP, SCIN, SCMH1, SCN3A, SCRN2, SDK2, SDS, SEC14L5, SEC24D, SEL1L, SEL1L3, SELENOO, SEMA3A, SEMA3E, SENP6, SEPTIN10, SEPTIN14, SEPTIN8, SERINC5, SERPINA3, SERPINB2, SERPINH1, SESN2, SETD3, SETX, SFN, SFRP2, SFSWAP, SFT2D2, SGCZ, SGPP1, SGSM1, SH2B2, SH3BP5L, SH3D19, SH3PXD2A, SH3PXD2B, SH3RF1, SH3TC2, SH3YL1, SHANK2, SHANK3, SHC2, SHC3, SHH, SHISA3, SHISA6, SHISA9, SIAH3, SIK1, SINHCAF, SIX2, SIX6, SLA, SLAMF1, SLAMF6, SLBP, SLC13A5, SLC14A2, SLC15A1, SLC15A4, SLC17A1, SLC17A8, SLC19A1, SLC1A6, SLC1A7, SLC22A1, SLC22A11, SLC24A2, SLC24A4, SLC25A46, SLC26A6, SLC30A3, SLC35E2B, SLC35F4, SLC35H1, SLC36A1, SLC38A1, SLC38A7, SLC38A8, SLC45A1, SLC5A10, SLC66A1, SLC6A1, SLC6A11, SLC6A12, SLC6A18, SLC6A6, SLC6A7, SLC7A13, SLC7A9, SLCO1A2, SLCO4C1, SLIT2, SLITRK1, SLX9, SMARCA4, SMARCAD1, SMARCD3, SMIM10, SMIM12, SMIM15, SMIM21, SMIM32, SMOC2, SMTNL2, SMYD1, SMYD3, SMYD4, SNED1, SNRPF, SNX16, SNX29, SNX31, SOCS3, SOCS6, SOD1, SORCS1, SORCS2, SORD, SOS2, SOST, SOWAHC, SOWAHD, SOX1, SOX11, SOX2, SOX21, SOX4, SOX9, SP7, SPACA3, SPAG17, SPANXN4, SPATA18, SPATA31A3, SPATA31A5, SPDL1, SPDYE6, SPEG, SPEN, SPHKAP, SPMAP2, SPMIP5, SPPL2C, SPRED2, SPRY2, SPSB1, SPTBN4, SRC, SREBF1, SRGAP1, SRGAP3, SRP19, SRPK2, SSBP2, SSTR1, SSTR5, SSX3, ST3GAL1, ST3GAL4, ST3GAL5, ST8SIA6, STAB1, STAC, STARD13, STEEP1, STH, STIM1, STING1, STK10, STK24, STK32A, STK32C, STMN2, STMND1, STOX2, STRADB, STS, STX16, SUGCT, SULF1, SULF2, SULT2A1, SULT4A1, SUMO3, SUN5, SUZ12, SV2B, SYCE1L, SYCP1, SYN2, SYN3, SYNE1, SYNE2, SYT1, SZRD1, TAC1, TACC2, TACR3, TAF1, TAF4, TAF8, TAFA1, TAGAP, TALDO1, TANC1, TAS1R2, TBC1D16, TBC1D2, TBC1D22A, TBC1D24, TBC1D3H, TBC1D9, TBCD, TBKBP1, TBL1X, TBR1, TBX18, TBX21, TBX3, TBXAS1, TCAF1, TCEA2, TCERG1L, TCF15, TCF4, TCIRG1, TDRD1, TDRD3, TENM2, TERF1, TEX15, TEX261, TFAP2A, TFCP2L1, TFEB, TFPI, TG, TGFB1I1, TGFBI, TGFBR2, TGFBR3L, THAP4, THBD, THBS2, THBS4, THEM6, THSD4, THSD7B, THY1, TIAM1, TIGAR, TIMM17A, TJP1, TK2, TLE3, TLE6, TM2D3, TM4SF4, TM6SF1, TMC1, TMC7, TMEM114, TMEM132B, TMEM132D, TMEM179, TMEM18, TMEM184A, TMEM190, TMEM233, TMEM238L, TMEM252, TMEM38B, TMEM39B, TMEM50B, TMEM81, TMOD1, TMPRSS5, TMSB4Y, TNFAIP3, TNFRSF11A, TNFRSF13B, TNFRSF19, TNFRSF1B, TNNT2, TNS1, TNS3, TOP3B, TOP6BL, TOX, TOX2, TP53AIP1, TP73, TPCN2, TPK1, TPM2, TPO, TPST1, TPST2, TRAF1, TRAPPC9, TRARG1, TRIM2, TRIM28, TRIM29, TRIM49B, TRIM50, TRIM56, TRIM69, TRIM8, TRIML1, TRIO, TRIOBP, TRMU, TRPA1, TRPM5, TRPS1, TSLIG3A, TSN, TSPAN16, TSPAN32, TSPY2, TTC24, TTC34, TTC36, TTC39B, TTC7B, TTLL2, TUBA1C, TVP23B, TWIST2, TXNDC9, TYRO3, TYRP1, UACA, UBAC1, UBASH3B, UBE2D2, UBE2O, UBE3A, UBE3B, UBE3C, UBQLN2, UBQLN4, UBR4, UBTD1, UBXN2B, UBXN8, UCP1, UIMC1, ULK2, UMAD1, UMOD, UNC13C, UNC13D, UNC45B, UNC5A, UNC5D, UNCX, UQCRH, URI1, USP12, USP32, USP4, USP47, USP6NL, USP7, UTRN, UTS2R, VAC14, VAV2, VCX3A, VCX3B, VGLL2, VGLL3, VN1R4, VPS13C, VPS26A, VPS37B, VRK2, VSIG2, VSTM2L, VWA3A, VWC2L, WASF2, WBP2NL, WDFY2, WDR11, WDR13, WDR45B, WDR5, WFDC1, WNT7B, WSCD1, WT1, XRCC3, XYLT1, YEATS2, YES1, YIPF6, ZBTB16, ZBTB20, ZBTB7A, ZBTB9, ZCCHC12, ZDHHC11, ZDHHC19, ZFAT, ZFHX4, ZFP36, ZFP36L1, ZFP57, ZFP64, ZFX, ZIC3, ZMIZ1, ZMYM2, ZMYM5, ZMYND11, ZMYND8, ZNF107, ZNF12, ZNF133, ZNF184, ZNF275, ZNF281, ZNF287, ZNF354C, ZNF366, ZNF385B, ZNF423, ZNF469, ZNF486, ZNF487, ZNF492, ZNF507, ZNF516, ZNF532, ZNF536, ZNF541, ZNF565, ZNF596, ZNF600, ZNF608, ZNF618, ZNF624, ZNF695, ZNF703, ZNF707, ZNF716, ZNF724, ZNF728, ZNF735, ZNF737, ZNF74, ZNF770, ZNF793, ZNF814, ZNF853, ZNF875, ZNHIT1, ZNHIT6, ZNRF4, ZRANB3, ZXDB
Column: 13148_2022_1289_MOESM2_ESM.xlsx-Table_S2-Unnamed_14
Caption: (DMGs). In placenta samples, after excluding the effect of maternal BMI, a total of **2**  Additional file2: Table S1.1 Quality control table of placenta RRBS data. Table S1.2 Quality control table of umbilical cord blood RRBS data. Table S1.3 Quality control table of placenta RNA-seq data. Table S1.4 Quality control table of umbilical cord blood RNA-seq data. Table S2 The 2779 differential methylation regions of placenta. Table S3 GO pathway enrichment of hyper-DMGs of placenta. Table S4 KEGG pathway enrichment of hyper-DMGs of placenta. Table S5 GO pathway enrichment of hypo-DMGs of placenta. Table S6 KEGG pathway enrichment of hypo-DMGs of placenta. Table S7 Up-regulated differentially expressed genes of placenta. Table S8 Down-regulated differentially expressed genes of placenta. Table S9 GO pathway enrichment of UP-DEGs of placenta. Table S10 KEGG pathway enrichment of UP-DEGs of placenta. Table S11 GO pathway enrichment of DN-DEGs of placenta. Table S12 KEGG pathway enrichment of DN-DEGs of placenta. Table S13 Positive enriched pathways of GSEA for placenta gene expression profile. Table S14 Negative enriched pathways of GSEA for placenta gene expression profile. Table S15 Up-regulated differentially expressed genes of umbilical cord blood. Table S16 Down-regulated differentially expressed genes of umbilical cord blood. Table S17 Positive enriched pathways of GSEA for umbilical cord blood gene expression profile. Table S18 Negative enriched pathways of GSEA for umbilical cord blood gene expression profile

Paper: PMC9126248 (part 1 of 2)
